Gene lists read by software from the paper's tables and supplementary files (Rummagene). Names were converted to human gene symbols, whatever the organism studied; row order is not kept.

Genes (66): WIPI1 TONSL TTN SLC4A3 PHLDB1 SPTBN2 HSPG2 ADGRG4 PKD1 TRIM9 TGS1 PEAR1 ARHGEF28 PDE7B TNS2 HMGCS2 ZSWIM1 CUL9 CDC20 MKI67 CSMD2 RYR3 CYB5R2 MYO10 USH2A OTOF PLBD1 OBSCN SHANK2 SEMA6B ESRRA FBXW8 OVCH2 CROCC CTBS DOLK SMG1 COL13A1 SYNJ2 VWCE BLM PHC1 MYOM2 DUS3L CDH23 SNAPC4 TSC2 NLRP2 CFAP65 BRD4 DNMT3B DAPK1 HERC2 ASPHD2 MCTP1 CPEB2 TAF2 TBC1D9 FGF7 CCDC12 KMT2C AVIL FOXP3 ITGA6 TSFM DLG5
Column: CAS-110-2431-s011.docx-0-Table_S7_Mutation_frequency_of_common_mutated_genes_detected_only_in_Tg-SPC-SFN_-_tumors_based_on_human_lung_adenocarcinoma_cohort_in_TCGA_database
Caption: a high ranking for mutation frequency in human lung adenocarcinoma (Figure 5B and Table **S7**)  Click here for additional data file

Genes (62): DNMT3B CTBS CYB5R2 MCTP1 AVIL PHC1 CDH23 CDC20 SPTBN2 TNS2 SEMA6B MKI67 MYO10 TGS1 ESRRA FOXP3 TTN SNAPC4 CUL9 OTOF CSMD2 ZSWIM1 PEAR1 BRD4 FGF7 NLRP2 HMGCS2 PKD1 DLG5 SMG1 COL13A1 OBSCN DUS3L ARHGEF28 ASPHD2 HERC2 USH2A DAPK1 TBC1D9 KMT2C BLM WIPI1 TONSL MYOM2 VWCE CCDC12 CPEB2 CFAP65 PHLDB1 TSC2 SLC4A3 CROCC TRIM9 RYR3 PDE7B SHANK2 TAF2 PLBD1 DOLK SYNJ2 ITGA6 FBXW8
Column: CAS-110-2431-s012.docx-0-Table_S8_COX_regression_analysis_based_on_human_lung_adenocarcinoma_cohort_in_TCGA_database_1; CAS-110-2431-s012.docx-0-Table_S8_COX_regression_analysis_based_on_human_lung_adenocarcinoma_cohort_in_TCGA_database_3
Caption: compared between patients showing high expression and those showing low expression using TCGA (Table **S8**)  Click here for additional data file

Paper: PMC6676126
